Source: Rummagene, which extracts columns of genes from supplementary tables. Genes are given as human symbols even where the study used another organism, and not in the table's order.

Genes (161): AAK1, ABL2, ACVR1, ACVR1B, ACVR2A, ACVR2B, ACVRL1, AKT1, AKT2, AKT3, ALK, ANKK1, AURKA, AURKB, AURKC, AXL, BLK, BMP2K, BMPR1A, BMPR1B, BMPR2, BMX, BRAF, BRSK1, BRSK2, BTK, CAMK1, CAMK1D, CAMK1G, CAMK2A, CAMK2B, CAMK2D, CAMK2G, CAMK4, CAMKK1, CAMKK2, CASK, CDC42BPG, CDK11A, CDK11B, CDK13, CDK2, CDK3, CDK5, CDK7, CDK8, CDK9, CDKL1, CDKL2, CDKL3, CDKL5, CHEK1, CHEK2, CHUK, CILK1, CLK1, CLK2, CLK3, CLK4, COQ8A, COQ8B, CSF1R, CSK, CSNK1A1, CSNK1A1L, CSNK1G1, CSNK1G2, CSNK1G3, DAPK1, DAPK2, DAPK3, DCLK1, DCLK2, DCLK3, DDR1, DDR2, DMPK, DYRK1A, DYRK1B, DYRK2, EGFR, EIF2AK1, EPHA1, EPHA2, EPHA3, EPHA4, EPHA5, EPHA6, EPHA7, EPHA8, EPHB1, EPHB2, EPHB3, EPHB4, EPHB6, ERBB2, ERBB3, ERBB4, ERN1, FER, FES, FGFR1, FGFR2, FGFR3, FGFR4, FGR, FLT1, FLT3, FLT4, FRK, FYN, GAK, GRK1, GRK4, GRK7, GSK3A, GSK3B, HCK, HIPK1, HIPK2, HIPK3, HIPK4, HUNK, IGF1R, IKBKB, IKBKE, INSR, INSRR, IRAK1, IRAK3, IRAK4, ITK, LATS1, LATS2, LCK, LIMK1, LIMK2, LRRK2, LTK, LYN, MAK, MAP3K1, MAP3K13, MAP3K5, MAP3K6, MAP4K1, MAPK1, MAPK10, MAPK15, MAPK3, MAPK7, MAPK8, MAPK9, MATK, NUAK1, PTK2, PTK6, STK10, STK11, STK17A, STK17B
Column: pone.0121806.s001.docx-0-Kinase_Target
Caption: the KINOMEscan platform [52]. MHPT did not noticeably inhibit any of 433 kinases screened (**S1 Table**)  Screen to determine the effects of MHPT on kinases.(DOCX)  Click here for additional data file

Genes (174): CDC42BPA, CDC42BPB, CDK14, CDK15, CDK16, CDK17, CDK18, DSTYK, EIF2AK2, KDR, MAP2K1, MAP2K2, MAP2K3, MAP2K4, MAP2K6, MAP2K7, MAP3K10, MAP3K11, MAP3K15, MAP3K19, MAP3K2, MAP3K20, MAP3K3, MAP3K4, MAP3K9, MAP4K2, MAP4K3, MAP4K4, MAP4K5, MAPKAPK2, MAPKAPK5, MARK1, MARK2, MARK3, MARK4, MAST1, MELK, MERTK, MET, MINK1, MKNK1, MKNK2, MST1, MST1R, MTOR, MUSK, MYLK, MYLK2, MYLK4, MYO3A, MYO3B, NEK1, NEK11, NEK2, NEK3, NEK4, NEK5, NEK6, NEK7, NEK9, NIM1K, NLK, NTRK1, NTRK2, NTRK3, NUAK2, OSR1, PAK1, PAK2, PAK3, PAK4, PAK5, PAK6, PDPK1, PHKG1, PHKG2, PI4KB, PIK3C2B, PIK3C2G, PIK3CA, PIK3CB, PIK3CD, PIK3CG, PIM1, PIM2, PIM3, PIP4K2B, PIP4K2C, PIP5K1A, PIP5K1C, PKMYT1, PKN1, PKN2, PLK1, PLK2, PLK3, PLK4, PRKCD, PRKCE, PRKCH, PRKCI, PRKCQ, PRKD1, PRKD2, PRKD3, PRKG1, PRKG2, PRKX, PTK2B, RAF1, RET, RIOK1, RIOK2, RIOK3, RIPK1, RIPK2, RIPK4, ROCK1, ROCK2, ROS1, RPS6KB1, SBK1, SGK3, SIK2, SIK3, SLK, SNRK, SRC, SRMS, SRPK1, SRPK2, SRPK3, STK16, STK24, STK25, STK26, STK3, STK32A, STK32B, STK32C, STK33, STK35, STK36, STK38L, STK39, SYK, TAOK1, TAOK2, TAOK3, TBK1, TEC, TEK, TESK1, TGFBR1, TGFBR2, TIE1, TLK1, TLK2, TNIK, TNK1, TNK2, TNNI3K, TRPM6, TSSK1B, TTK, TXK, TYRO3, ULK1, ULK2, ULK3, VRK2, WEE1, WEE2, ZAP70
Column: pone.0121806.s001.docx-0-Kinase_Target_1

Paper: PMC4374867
